Paper: PMC5010878
Source: Rummagene, which extracts columns of genes from supplementary tables. Genes are given as human symbols even where the study used another organism, and not in the table's order.

Column: CPT-100-160-s002.docx-0-GENE
Caption: Supporting Information  Click here for additional data file
Genes (82): POR CYP3A4 NR3C1 DRD2 MAOA ABCG1 ALOX5 TPMT BDNF ABCB1 AHR HSD11B2 ABCG2 ADRB2 CRHR1 CYP2C19 SLCO1B3 DBH CACNB2 UGT1A1 HTR1A CYP2A6 ZNF423 TBXAS1 SLC22A3 SLCO2B1 CYP2D6 LDLR CACNA1C GRK4 ABCA1 SLC22A1 CES1 SLCO1A2 ABCC2 RYR2 CACNA1S SLC15A2 VKORC1 EGFR G6PD NTRK2 ACE ESR1 SLC22A2 PEAR1 DRD1 SLCO1B1 TCL1A HTR2A KCNH2 HMGCR UGT1A4 CYP2R1 DPYD GLCCI1 APOA1 SLC47A1 CYP1A2 PTGS1 PTGIS COMT SCN5A NAT2 NPPB SLC6A4 RYR1 CYP3A5 ARID5B CYP2B6 FKBP5 VDR SLC22A6 SLC6A3 CES2 NPR1 ADRB1 NR3C2 ABCB11 SLC47A2 CYP2C9 GRK5
